Paper: PMC12464396
Source: Rummagene, which extracts columns of genes from supplementary tables. Genes are given as human symbols even where the study used another organism, and not in the table's order.

Column: sj-docx-1-tam-10.1177_17588359251378698.docx-0-312_gene_with_whole_exons
Genes (55): RAD50, GRIN2A, PNRC1, NF1, CREBBP, AMER1, XIAP, PAK5, CASP8, BLM, JAK2, DNMT3A, RIT1, HOXB13, AURKA, INPP4A, ROS1, SRC, ANKRD11, MDM2, EED, CDKN1B, ALK, NSD1, FYN, H3C3, EP300, CD274, FGFR4, FOXP1, EIF4E, PPP2R1A, PTK2, TRAF7, IGF1R, MDC1, FANCL, APCDD1, SMAD2, CCND1, MSH2, RET, LZTR1, JUN, PIK3CB, PDCD1, FGF23, CENPA, ERRFI1, TGFBR2, TACC3, APC, U2AF1, KMT2D, SH2B3

Column: sj-docx-1-tam-10.1177_17588359251378698.docx-0-312_gene_with_whole_exons_1
Genes (54): MALT1, MED12, GSK3B, VEGFA, POM121L12, HSD3B1, DOT1L, NTHL1, FAT1, PIK3CG, JAK3, PPP2R2A, ELOC, ROS1, NF2, PARP2, CRBN, RPTOR, INSR, ARID5B, TRRAP, RPA1, PDCD1LG2, SLIT2, H3C4, MSH3, AR, CHD2, TENT5C, PPM1D, KRAS, ARFRP1, GABRA6, CD79A, EPHA3, MDM4, BRAF, SRSF2, CRKL, AURKB, PTPRS, SMAD3, EGFL7, MST1, TNFAIP3, XRCC3, RAD51, ESR1, FGF6, CDKN1C, FUBP1, TET1, FH, IGF2

Column: sj-docx-1-tam-10.1177_17588359251378698.docx-0-312_gene_with_whole_exons_2
Genes (54): RYBP, BACH1, EPHA5, IKBKE, SOCS1, NTRK1, AXIN1, YES1, KDM5A, RUNX1, YAP1, PIK3R1, CDKN2A, LATS1, GSTM1, STAG2, CHD4, PTPRT, MST1R, MSH6, ARAF, TGFBR1, MEF2B, ICOSLG, PRKCI, PARP3, TNFRSF14, VHL, ASXL2, PDK1, EZH2, EGFR, GATA6, BCR, FLCN, RAD51B, PRDM1, MET, H3C6, GALNT12, FANCF, SMAD4, EIF1AX, CRLF2, IRF2, FGF7, CD79B, EPCAM, BRCA1, CTLA4, FAT3, NFE2L2, SMARCD1, MAP3K14

Column: sj-docx-1-tam-10.1177_17588359251378698.docx-0-312_gene_with_whole_exons_3
Genes (54): KAT6A, TNFSF11, CDKN2B, MTOR, BRCA2, EPHA7, EWSR1, EMSY, HDAC1, BBC3, ZFHX3, ZBTB2, ID3, GATA1, ABRAXAS1, SDHA, NFKBIA, MEN1, MAPK1, GSTT1, KDM5C, WRN, QKI, FOXA1, SDHAF2, PRSS8, PDPK1, AXL, IKZF1, RAD51C, PIK3R2, PRKAR1A, STAT5A, CDC73, CSF1R, NTRK1, TIPARP, NTRK2, SOX2, H3C8, CTNNA1, ARID1A, ATF1, EIF4A2, FLT1, FOXL2, LMO1, CHUK, PARP4, SMARCA4, STAT3, FBXW7, EPHA2, NCOR1

Column: sj-docx-1-tam-10.1177_17588359251378698.docx-0-312_gene_with_whole_exons_4
Genes (53): FLT3, MUTYH, BCL10, CDH1, CTCF, KEL, NEB, CXCR4, GATA2, BAP1, ZNF217, EPHB1, H3-3A, ERCC2, PRKDC, KDM6A, H3C10, SDHB, RAB35, MET, AXIN2, PLCG2, SMARCB1, LRP1B, SH2D1A, NKX2-1, WT1, HDAC2, MGA, ZRSR2, NTRK3, ERCC3, STAT5B, IL7R, PRKN, GATA4, BRD4, FANCA, ARID1B, STK40, IFNGR1, FGF19, GREM1, RASA1, TOP1, TMEM127, PGR, NTRK2, CDKN2C, PHOX2B, CSF3R, NRG1, RAD51D

Column: sj-docx-1-tam-10.1177_17588359251378698.docx-0-312_gene_with_whole_exons_5
Genes (54): B2M, ERCC4, ABL1, BARD1, CEBPA, ZNF703, TOP2A, PIK3C2B, PMS1, ARID2, KDR, CUL4A, PTCH1, NUP93, SHQ1, FGF3, INHBA, LATS2, GATA3, IL10, TAF1, CTNNB1, GID4, MYOD1, HGF, XPO1, CYP17A1, ABL2, NOTCH1, H3-5, FLT4, MITF, PIK3C2G, EWSR1, STK11, TMPRSS2, RAD52, NOTCH4, RAD21, ERBB2, FANCC, BRIP1, MYC, CDK12, BCL2L11, HDAC4, RECQL4, MAP2K1, SDHC, SMO, H3C11, NTRK3, TP53, PAX5

Column: sj-docx-1-tam-10.1177_17588359251378698.docx-0-312_gene_with_whole_exons_6
Genes (53): PTEN, SUFU, ERBB3, ERCC5, H3C12, NR4A3, MAGI2, FCGR2B, RAD54L, AKT1, NOTCH2, RHOA, FANCD2, HNF1A, ASXL1, MYCL, MAP2K2, BCL2L2, VEGFB, CUL3, RBM10, ACVR1, DCUN1D1, TP63, ERBB4, GLI1, KEAP1, CDK4, INPP4B, GNA13, ZNRF3, XRCC2, CHD1, PMS2, PBRM1, SDHD, RANBP2, H3C7, FGF4, BCORL1, MLH1, INHA, BCL2, PIK3C3, TCF3, NCOA3, PALB2, CUL4B, BTK, H1-2, PIK3CD, SOX10, SOX9

Column: sj-docx-1-tam-10.1177_17588359251378698.docx-0-312_gene_with_whole_exons_7
Genes (53): GPS2, CDK6, MAP3K13, RPS6KA4, DIS3, IRF4, CCND2, FGF12, PIM1, SNCAIP, ATM, HRAS, TSC1, CYLD, NRG1, CARD11, FGFR1, PIK3R3, FANCM, NEGR1, HLA-A, TCF7L2, PDGFRA, H2BC5, KIT, PTPN11, MLH3, SOX17, SPEN, REL, RAF1, MYCN, ACVR1B, BTG1, SYK, BCL2L1, DAXX, H3C13, SETD2, BCR, VEGFC, MAP2K4, NOTCH3, GNA11, ERBB4, CHEK1, POLD1, KLF4, RET, FANCE, AKT2, FGFR2, HNF1B

Column: sj-docx-1-tam-10.1177_17588359251378698.docx-0-312_gene_with_whole_exons_8
Genes (52): MAP3K1, COP1, SPOP, ATR, CDK8, TERT, ERCC1, MPL, FANCG, FGFR2, PTPRD, FGFR3, H3C1, SF3B1, KLHL6, PDGFRB, STAT4, VTCN1, HSP90AA1, GNAQ, CCND3, ADGRA2, KMT2A, H3-4, BIRC3, NPM1, RPS6KB2, BCL6, PPP6C, RARA, DNAJB1, MYD88, CHEK2, PLK2, TBX3, DNMT1, DDR2, MAPK3, AKT3, TSC2, IRS2, FAS, PAK1, FGF14, RICTOR, NKX3-1, POLE, CBFB, H3-3B, IDH1, TMPRSS2, CALR

Column: sj-docx-1-tam-10.1177_17588359251378698.docx-0-312_gene_with_whole_exons_9
Genes (52): SUZ12, CBL, JAK1, FGFR3, E2F3, ATRX, GNAS, ERG, CDKN1A, CCN6, DICER1, KMT2C, MRE11, IDH2, NBN, PAK3, RB1, SPTA1, SLX4, TET2, BCOR, CIC, FGF10, NRAS, LYN, H3C14, GRM3, MAX, RNF43, FRS2, FGFR4, BMPR1A, IRS1, CCNE1, CD276, PARP1, DNMT3B, PMAIP1, H3C2, RHEB, FOXO1, RUNX1T1, PREX2, ALK, TRAF2, FANCI, MCL1, ALOX12B, IGF1, RAC1, TSHR, PIK3CA

Column: sj-docx-1-tam-10.1177_17588359251378698.docx-4-Gene
Genes (40): SMARCA4, ASXL1, GATA1, SETD2, TP53, RICTOR, NOTCH3, TERT, KDM6A, FLCN, PALB2, PTEN, BRCA2, ATM, STK11, NTRK2, LRP1B, CDKN2A, GNAS, KMT2C, ARID1A, IKZF1, INPP4A, CCNE1, GRM3, AKT2, PTPRT, PTPRS, NTRK3, KRAS, SMAD4, RNF43, WT1, KEAP1, ABL2, ARID2, PRKDC, CCND3, GRIN2A, SMAD3
